Paper: PMC10544226
Gene lists read by software from the paper's tables and supplementary files (Rummagene). Names were converted to human gene symbols, whatever the organism studied; row order is not kept.

Column: jciinsight-8-170513-s244.xlsx-Table_S6-Supplemental_Table_6_Significant_DRGs_in_mocetinostat-_versus_DMSO-treated_samples
Caption: Supplemental tables 5-12
Genes (1099): CPS1 PRDM5 MAP3K11 STRN4 PIGW FANCG RBM27 FOXF2 NSUN4 U2AF2 COPS5 SMARCAD1 CCDC34 PUF60 CLPX H2AC12 ZNF888 MTBP MSANTD3 COPS2 KPNB1 TTC27 BRD8 TOMM22 ZNF33A ZNF827 TRIM14 RCN1 NOL8 COX10 CNTF KAT6B TIMM17B FBXW9 DIS3L UQCC6 CREB3L1 LRR1 ZNF442 LSM14A MAML1 PSMB7 LATS1 ILF3 CHD3 TWNK NNT TRIAP1 MFSD1 MKI67 MTO1 TYW3 H2BC14 THAP4 COQ7 CPSF2 WDR5 H2BC7 ZZEF1 MAIP1 SLC7A6 PRDM10 ARHGAP31 SPC24 H3C3 ACOX3 MYNN PRR22 ZSCAN29 ANAPC1 IDH3B TSR1 UBTF RRP8 HOXB9 NUP188 TRMT1 SERPINH1 ZFP30 CLN6 H2AC8 ITFG2 ATP5MC2 H3C12 DAZAP1 TIMM9 TSSC4 ALDH16A1 DCP1A HASPIN PROSER3 PHF5A TSR3 MAZ MID2 POLDIP3 C19orf12 FHIP2A MTX1 E2F4 MAP3K2 RANBP1 NUP37 NAT10 TLCD3A AURKB PRR16 HEATR1 DPCD CCNB2 TMPO PCDHGC3 CKS1B BEND3 TMEM268 ALG8 METAP1D ENTREP3 SCARF2 ZC3H7B DDX59 NIP7 CNBP MEPCE TIMM22 PDCD7 VPS35L GTPBP6 MIER3 OSBPL7 MTHFD1L CSE1L SMAGP CEP20 MTERF4 CDCA8 ZBTB6 ZXDB PSMC3 CYC1 TMEM106A IFNGR2 METTL1 NUP155 NOP16 POLR3F DBF4B BIRC5 AURKA NDST1 RBM3 FNBP4 CCNA2 UBA7 GPATCH3 CDK12 PARP2 DCTN3 H2AC20 TRIP12 COMMD4 KEAP1 BDP1 CIART NAIF1 ZNF362 REXO1 FBXO4 RPL39 ATF5 ZNF234 TRIP6 ZSCAN5A MRPL27 SYDE1 C1QBP NCKAP1 MORN4 TRAPPC13 TRNT1 ZNF710 CWF19L1 USP21 NRAS TACO1 DCAF1 ZSCAN22 LYRM4 MEX3A ZNF587 MYBBP1A CSDE1 HOXC4 ZNF639 MRPL42 ZBTB26 FAAP24 H4C2 ZCCHC8 LMNB1 QTRT2 MBD3 PTGR3 ANKLE2 PRMT1 TAF6L DGCR8 POLR3E DOCK10 TOMM40L PRX TNFRSF11B JADE2 FZD2 GOSR1 NEK8 PHF11 TRIM8 CYP27C1 PRMT5 COA6 ATP5PB VPS11 DDX51 ZMYND8 PCGF6 MARVELD1 STAG1 NDUFC2 NAA25 DDX54 MRPL16 ZNF85 NUP205 HIGD2A ZNF32 MAPKAPK5 ATP5MG PIGB CCNQ TMPPE SUMO3 MRPS15 HDGFL3 DPH2 PSMB10 DCAF15 HMGN2 KIAA0753 CTBP1 CEBPD TGFB1I1 MED24 GTF3C3 TCTN1 GEMIN4 RNF6 SETMAR USF1 MRTO4 DYNC2H1 PGGT1B FOXM1 SHMT2 PSMB6 CLCF1 AIRIM BRIX1 RABL3 MOB1A CDK4 H4C5 MAGOHB RPP30 PRORP OBSL1 SPRYD4 DNAJB14 KIF18B STRIP1 POLQ VPS28 KIF4A FNTB SNX5 MRM1 AKT1S1 PTBP1 OPA3 MCRS1 HMGN4 MTPAP ASPM SLC19A1 MEIS2 RHOJ NUDT21 TMEM79 MED13 NRF1 G2E3 ELMOD3 VPS4A RBM26 RPTOR TMEM216 H3C6 HSPA14 INTS14 BANF1 SOCS5 PAICS TAF9B PHB2 MTA2 TMEM87A LRRK1 SENP6 EIF5A EXOSC10 TEAD2 SPINDOC SMO TMEM18 RIN2 IFT54 PLK4 TCTN2 ZNF689 PHF2 AMER1 SF3B3 PSMB2 POLR2A SMPD4 CDKN2C PPIL2 UROD EIF3F SMYD5 XPO4 ALKBH4 CDK2AP1 NAGPA MVB12B BCCIP IL7R KIF23 SNX17 AVEN VEGFC ALKBH6 SEMA3D TRPC1 DHX30 ZNF618 RBBP9 HDGF TCF25 USP24 HSPE1 PHF23 WASHC2C CEP43 CCDC190 ZFYVE26 GTSE1 CKAP5 WT1 SMG9 WIZ MPDU1 CCNB1 ADSL ZFX TADA1 ITPA NCAPH DKC1 NFATC2 TCHP SUV39H1 B4GALT2 FBXL19 RFX7 HNRNPH3 LRRC41 SRCAP H1-5 H2AC15 DDX20 UBE2C MIX23 H3C2 UBXN11 SREK1IP1 EIF4G2 F2R MYCBP SMARCB1 ARMC5 ZHX1 SLC24A1 SNRPA1 INCENP CYP20A1 ZNF787 PSMG2 TAGLN ZBTB12 STOML2 MLKL SETD1B H2BC4 ZNF460 TM9SF4 LIME1 CIAO2A CWC27 ENDOG ZNF512B EXOSC5 COMMD1 RFX1 C1orf159 ALDH1A3 H4C13 WARS1 ORC6 KAT7 ZNF189 DEK GMEB2 MRPL12 CENPV DDX39A CDC25C DDX21 ITPKB LRRC47 CIP2A TIMM21 ARHGAP19 AFG1L SPAG5 PLD6 PTPMT1 ANXA3 APH1A PEX26 U2SURP PABPN1 AP5S1 NDC80 H4C12 SMAD3 SPATS2L WNT5B H2BC15 ARHGEF17 NSMAF CILK1 GREM1 ANKRD30B EIF2D HOXB2 PNN H2BC10 PIF1 PTRHD1 MRPL9 SPHK2 HOXA10 PRPF8 ZNF614 FRMD4A DENND4B WDR24 EIF3G RTF1 H2BC11 HNRNPH1 TTK COL3A1 CAP2 BORA HMGA2 CFAP410 POLE2 NEXN TEFM ZNF579 ARHGAP11A TMEM68 DDX6 ZMYND11 SMIM15 H2AC21 TNPO2 PEBP1 IKZF4 PMF1 MRPS7 ARID2 SLC25A26 KMT2B PTPN9 MED4 CENPH GYPC RIN3 DDR2 HMGB1 NUP107 NUP35 ZNF75D DCPS TMEM231 WDR6 WDR74 NKAPD1 CENPN ZNF254 PARVA H2AC11 ECPAS KIF14 HROB FKRP NUP214 WDR77 MFN2 WDR33 H3C8 NOL11 FAR2 LUC7L2 CLOCK RAB11B CREBBP ESPL1 ZNF629 CERS2 H2BC12 CASD1 TP53 CUL4A SLC5A6 NDUFA10 ZCCHC10 C8orf33 NDUFA9 H4C4 UBAP2L SCRN1 RPUSD4 SF3A3 FIZ1 DPH5 IQGAP3 ANKRD49 PRR12 DNAJC11 GPATCH4 ALKBH3 ERBB2 ZNF304 MZT2A RBM48 WASHC2A PSMA1 ERI2 FXN WDR4 ZNF358 TMEM138 SLC35D1 TMEM80 GNG12 USP13 BCLAF1 ZNF714 UBA2 MRPS16 COL27A1 RAN KPNA6 DNAJC7 GABPB1 CDCA3 DHX33 TFPI TFDP1 TRMU BFAR HCFC1 ZC3HAV1L ZGRF1 SRM GTF3C2 H1-4 MCM9 NME1 MAPK12 RPL22 AJUBA ZBTB2 ZHX2 ZBTB38 SEMA4C ATAD2B FOXC2 METTL16 PEX12 HMGB2 POM121C GEMIN5 EEF1AKMT2 PIGU NUCKS1 CDCA5 BABAM1 H3C1 SRP72 UBXN8 NOL12 CTPS2 AUP1 POGLUT1 BAZ1A TMEM101 GNL3L GAR1 PHF8 H2BC3 URM1 H4C3 PATZ1 TOMM40 TCERG1 DUS3L ARFGAP2 RAVER1 PNISR PSMC6 SPAG7 CHD4 EVA1A SKA2 ZWINT PBDC1 ZCCHC3 H2BC17 ISY1 TTF2 CLMP STAG2 EMG1 NBN MRPL3 ZNF33B KIF22 CTDNEP1 SCAF1 CCDC43 HNRNPL EBPL ZZZ3 PDGFRB SENP1 TMEM267 TMEM129 RNH1 SETD7 USP5 PCNT MACROH2A2 TGIF2 MRPL35 ATF1 SORBS3 UNC119B RAD51AP1 TXNDC15 USF3 TMEM11 FBXO5 NSD2 TMEM94 TELO2 TIMM10 UQCC4 MED12 ITPRIPL2 MAGOH INPP5E FANCD2 FAIM EP300 LOC122526780 SLC43A1 ANP32B MSC KNL1 TOPBP1 RPRD2 PYM1 GET3 WNT3 H2BC13 ZXDA NLRX1 KIF20B QTRT1 QRICH1 TDRD3 SET ZNF469 TFB2M RBX1 VPS52 TM9SF1 DPP9 INTS2 BTBD1 WDR90 H2BC5 CRBN VCAM1 COA7 RBM25 CKAP2L BOD1 PHF19 TUSC1 NRDE2 EXOSC6 BRPF3 OTUB1 MTFR2 SMG5 VPS51 ADNP H3C10 ZEB2 NDUFS3 H1-3 DEPDC1 NDUFA1 KAT2A BUB1 SASS6 GPX8 ZBTB1 GPX7 AMIGO2 GNB3 H3C13 SMNDC1 FLI1 UFC1 DENND2A COG7 CFLAR H4C1 UNC50 LANCL2 PEMT MOK NUDT16L1 XPOT UBIAD1 STK11IP H3C7 SLC25A38 MEST GTF2I AXL NRP1 CENPA EPC1 USP16 PBK H2AC16 DIAPH3 INTU GDF5 INO80D SIAH1 CCDC86 HMGXB4 KNSTRN HMBOX1 PPWD1 FRMD6 H2AC4 TADA2B NGDN RBMX PIH1D2 GABPB2 RCC2 PDCL3 HDAC7 UNG IGF2BP1 FUBP1 TRAF3IP2 ARMC6 CDC25A KMT5A NUP153 HMMR KMT5B KDM3B PARP3 NUF2 ZNF511 NR3C1 CDK10 APOL6 TLK2 JRK EOGT ZUP1 GPR137 SFSWAP SNRPD1 CENPE TRAPPC2L PRR11 SRSF4 L3MBTL2 CTCF IGHMBP2 ARFGEF1 GEN1 H2AC13 SUPV3L1 B9D2 EMP3 LAMTOR3 RSF1 RANGRF DDX49 ZFP91 TLK1 MTCL2 RAB34 FAM216A C5orf34 ANP32E EPC2 GCAT IFRD2 DRC8 BUB1B SH2D4A YARS2 CFAP69 TFAP4 SRSF7 EXOSC8 ESF1 MND1 SELENOH C11orf58 PPP1R14B MATR3 NUPR1 SMG8 POMK TIA1 ZNF446 PSMC4 C17orf75 SPHK1 TOR1A MRM3 HOXC8 TOP2A DNAJB12 GFER SP2 CWC15 MLLT11 MCPH1 NADK FOXO3B RCC1 MIS18A SFPQ PYGO1 KIF15 LZTS2 PLK1 H2BC8 BAP1 CENPF CAPN15 CCDC59 NSD1 LY6K WDR43 H2BC18 PPP1R8 OIP5 DYRK1A ZNF830 AKT2 TMEM223 SFMBT1 FAM219B NFKB1 LIMD2 TRMT61A ZNF22 ACTR3 DNAJC2 C11orf68 TARBP2 SPC25 KIF20A DPH1 RBPMS2 NUP85 PBX2 AASS PSMB5 IBA57 LRFN4 MRPS2 EIF5 NDC1 SLC61A1 DNAJC19 H1-2 ZNF282 LIN9 CARD8 DHX35 TBL3 TIMM13 POM121 PPIP5K2 MRPS35 SGO1 UNK TRIP13 SHCBP1 RCC1L ZC3HC1 RBMS3 STK36 LSM7 MLST8 LIF FUS GLYCTK TAF5 ZBTB8A SYNCRIP ZFTRAF1 TPX2 THOC5 SIM2 DDX28 PKMYT1 FOSL1 CUL1 FOXS1 PEX14 PDAP1 SEPHS1 SLC38A6 ATXN7L2 PES1 FASTKD2 H2BC9 SMIM26 MTMR1 VBP1 CLIC1 PDCD1LG2 ATAD3B DUS1L ALYREF CCL2 TIMM50 FBXW4 SLC6A9 RACGAP1 COIL ZNF133 COQ4 GPRC5C H2AC6 NEMF GABPA H2BC21 MLLT6 YAP1 SRRM2 RPL7L1 PSMD11 ZNF777 RHNO1 KAT5 DDX18 ZNF24 TMEM126A TROAP GTF3C6 DCTD ZNF532 FJX1 TRMT13 HNRNPUL1 TIAL1 RRM1 KMT2D SLC4A1AP MBIP MSL1 KCTD15 PA2G4 IPO11 NOB1 NCAPG ARID1A ADAMTS6 RABEP2 DTX3 H3C11 ZNF16 CNOT2 RBM42 TOGARAM1 UTP20 SAMD15 ZNF581 RUNX2 ATN1 KBTBD4 C22orf39 PEF1 ZNF721 TRMT10A CENPL SOCS2 MAD2L1 PSRC1 C1orf216 AIP MED1 TUBA1B MGRN1 MYOF ABCE1 CAB39L TNS3 BROX GATB ZNF428 ZCCHC4 SHLD3 P2RX5 ZNF692 PAK1IP1 ADI1 EIF4A1 ARID1B PAIP1 PPRC1 PDIK1L RIMOC1 H2AC14 SLC9B2 QRSL1 WNT5A H4C8 VPS36 NRG1 SON SARS2 GPN1 ANGEL2 FBXO43 YDJC TMX2 PLOD3 TMEM43 TRPC4 NELFCD COPS7B PFAS BRD1 CEP192 ABCF2

Column: jciinsight-8-170513-s244.xlsx-Table_S6-Unnamed_1
Caption: Supplemental tables 5-12
Genes (1094): ZNF85 ZNF133 INTU TAF5 H2AC6 CCDC34 BABAM1 DKC1 SOCS2 HMMR SNX5 TOMM40 FXN MCM9 PTRHD1 ZNF460 C11orf68 CEBPD UQCC6 NUP107 AP5S1 ALDH16A1 SMIM15 METAP1D GFER AIRIM SLC4A1AP PEX26 HDGFL3 RTF1 MYOF MSC ACOX3 PTBP1 ZXDA PHF23 ZZEF1 PA2G4 NFATC2 POLDIP3 POMK ZUP1 GET3 ZFX H4C8 TSR3 CKAP2L UQCC4 PRR16 YARS2 GATB ZBTB6 FNBP4 GAR1 TADA1 FLI1 PIF1 HSPA14 RAB34 SELENOH CIP2A U2SURP INCENP ATF5 CTPS2 GREM1 ZNF358 RAD51AP1 IL7R SCRN1 ZCCHC3 ADAMTS6 PIH1D2 POLE2 VEGFC MGRN1 TNFRSF11B RPUSD4 TM9SF1 H3C6 CLCF1 ZBTB12 HIGD2A KMT5A MAIP1 ANP32B COQ7 ZNF234 CDC25C KNL1 KIF20A CENPH ZBTB38 ZNF362 MRM1 SMNDC1 ZNF282 CNOT2 H3C1 COPS7B ZNF33B BCCIP H2BC14 ZNF532 SENP6 DCPS METTL16 CEP43 GOSR1 PLK1 CAP2 USP24 TRMT1 KIF20B ANGEL2 HOXC4 AUP1 MTMR1 DEPDC1 H3C10 IBA57 SRP72 GDF5 FANCG TROAP TCERG1 PPP1R8 KIF18B PEX12 H2BC13 ZFP30 COMMD1 RABEP2 LRRC47 PIGB PIGW SNRPD1 NAA25 RCN1 SMG5 GPRC5C CTDNEP1 DDX21 SREK1IP1 TGFB1I1 DPH2 RBM42 HCFC1 H1-3 CDK12 H4C3 TRIP6 WDR6 RFX1 BAP1 SERPINH1 WIZ PAICS TSR1 COL3A1 TRIM14 MAML1 CLMP SPC25 H3C8 POM121 NRF1 ELMOD3 MRPL16 IGHMBP2 SNX17 SRM NIP7 NGDN NUF2 NSMAF STRN4 UTP20 ISY1 H2BC15 SMPD4 EXOSC8 GMEB2 FOXO3B TIA1 AXL H3C11 TFAP4 MOB1A POLR2A EEF1AKMT2 ZNF189 SHLD3 ZNF581 SCARF2 RBX1 ZBTB8A GTF3C2 TFPI TMEM268 CIART NUP37 ZNF827 NOB1 IFNGR2 MEPCE G2E3 CHD4 PSMB5 CENPN TRIAP1 DUS1L INTS2 ADSL BTBD1 BAZ1A C19orf12 SUPV3L1 ZNF512B TAS2R14 H1-4 KAT2A RPTOR DEK HMBOX1 SFSWAP RBM3 OBSL1 NAT10 TRAF3IP2 HMGXB4 ZNF254 CKAP5 SASS6 CTBP1 HOXB9 RPP30 SCAF1 TMEM267 PSMD11 RIN3 TRPC1 EIF4A1 PYM1 DDX59 USP21 ZNF692 MRPL42 MRPL12 TYW3 CCNB2 IFRD2 SMAD3 CAB39L TM9SF4 STOML2 TIMM22 MTO1 KIF23 HNRNPH3 DDR2 GEN1 PSMB2 MSANTD3 TIMM21 ARID2 RPRD2 FBXW9 RHOJ TOP2A CCL2 FOXM1 ATXN7L2 SMO MAP3K2 H3C2 VPS36 PHB2 CUL1 ILF3 NEXN TMEM129 ANKLE2 CCNA2 H3C13 H2AC14 MACROH2A2 ZHX2 HASPIN PRMT1 EIF5A SLC5A6 CDK4 DCAF1 HMGN4 SP2 NUDT16L1 ECPAS TMEM216 SET SLC7A6 FOXC2 SKA2 RNF6 CILK1 ZNF511 MAPKAPK5 STK36 MFN2 HMGN2 MRPL9 KIF4A PPIP5K2 PEX14 TLK1 ZSCAN29 ZNF710 SIM2 SPAG7 HMGB2 TRMT61A KAT6B H2BC18 DENND2A PHF19 NUP188 SF3B3 GPR137 PABPN1 ATF1 GABPB1 SMAGP RIMOC1 WDR24 NUP35 TMX2 TRIP13 AMIGO2 KBTBD4 UBE2C LRRK1 CCNB1 PNN SLC61A1 EPC1 MEX3A UBTF ZC3HAV1L SPAG5 SLC43A1 UNK FUS NCAPG NUPR1 TMEM43 ZNF469 C1orf159 SARS2 KEAP1 CREBBP MYCBP PSMA1 PEBP1 ZCCHC8 MRPS2 LATS1 ZCCHC4 PSMC3 CENPA KPNA6 H2BC3 MRPS35 TACO1 ANXA3 GLYCTK B4GALT2 ENDOG C8orf33 RBBP9 UBXN11 RANBP1 TCTN1 RCC2 PARP3 BFAR ATN1 CCNQ AURKA H4C13 ASPM FNTB QTRT1 PHF8 PFAS ADNP CDCA8 COG7 TRMT13 C1QBP GTPBP6 PBDC1 ZSCAN5A ZNF24 PLD6 WDR77 FUBP1 PSMB7 SEPHS1 PDCD7 SH2D4A EIF3G NCKAP1 USF1 MRPL35 THAP4 BRD8 SPHK1 STK11IP ZFTRAF1 SGO1 ITPA DRC8 TMEM106A WNT5B FAR2 SLC19A1 H2AC20 NRP1 TOR1A TUSC1 SUMO3 AASS SRCAP DNAJC19 MAGOH SLC25A38 ZNF618 TOPBP1 ATP5MC2 GEMIN4 EPC2 DDX20 SFMBT1 CYP27C1 DENND4B SEMA4C KPNB1 FAM216A PKMYT1 PHF5A H4C12 LRFN4 TNPO2 LANCL2 CCDC59 ZNF304 SF3A3 MRPS7 MRPL27 RBMX XPO4 WT1 FRMD6 KIF15 C1orf216 CDCA5 MAPK12 BANF1 NUCKS1 WASHC2A TMEM18 ZBTB2 AVEN FOXF2 LUC7L2 PES1 RBM48 SNRPA1 RNH1 ALKBH3 TGIF2 MCPH1 HMGA2 TMPO SYNCRIP MRTO4 YDJC CERS2 PYGO1 SMARCB1 CENPL LAMTOR3 NNT NDUFA9 H4C2 NRAS COIL HDGF MYBBP1A DIAPH3 L3MBTL2 COPS5 P2RX5 DHX33 MED4 NUP85 TTF2 ZSCAN22 GNB3 POM121C DDX28 NDUFA10 MRM3 KIAA0753 MVB12B QRSL1 H3C7 NOL8 TIMM13 RBM26 CPSF2 POGLUT1 H2BC9 TCF25 HSPE1 UROD RAVER1 METTL1 C11orf58 TMEM126A MZT2A ARID1B ALG8 BDP1 INPP5E H2BC21 MED1 ZNF777 PLK4 EXOSC6 DBF4B H2AC15 PBK EIF4G2 NCAPH ITPKB USF3 TARBP2 TIMM9 H2AC11 AMER1 C22orf39 MRPL3 FBXO5 PATZ1 CCDC86 TMEM231 DNAJB12 ITPRIPL2 MKI67 IGF2BP1 EXOSC10 PDCL3 ZNF32 POLQ PNISR C17orf75 MBD3 PSMG2 ENTREP3 CEP192 TTC27 GNG12 DDX6 NOL11 CLOCK ITFG2 DCTD MTX1 LIN9 COA6 GPATCH4 CENPE ZNF888 LMNB1 DDX54 SMIM26 UNC119B H2AC12 RCC1L MCRS1 WDR5 ZBTB1 NADK H3C12 TRPC4 ALDH1A3 TMEM223 LSM7 HOXB2 RBPMS2 U2AF2 RSF1 ARFGAP2 MIX23 FANCD2 NLRX1 CREB3L1 LRR1 TFDP1 EMG1 CFLAR H2AC4 ESPL1 PTGR3 ERI2 PBX2 CYC1 ERBB2 IDH3B GTF2I ARHGEF17 RBMS3 FAAP24 FKRP KIF22 ALKBH6 MAZ CTCF VPS11 TEFM ZNF787 KNSTRN CWF19L1 CHD3 BOD1 LSM14A NUP153 MAP3K11 NDST1 IQGAP3 COMMD4 EP300 TRIP12 PEF1 GABPA NME1 WNT3 TBL3 KMT2B BIRC5 ORC6 RCC1 ZFYVE26 PDGFRB NKAPD1 NEK8 ESF1 MBIP CSE1L RIN2 TUBA1B MAD2L1 MIER3 SETD1B TP53 BUB1B PSMB10 TTK NDC1 PRORP WDR4 C5orf34 CCDC43 VPS51 MTBP SETD7 ZNF428 SUV39H1 THOC5 PHF11 HNRNPUL1 RRP8 CSDE1 CENPV DDX18 ZNF579 PRDM10 FJX1 H2AC13 MND1 GTSE1 SLC38A6 MFSD1 TAF9B PPRC1 SPINDOC GYPC PSRC1 STRIP1 CWC27 VBP1 TLK2 COQ4 ZXDB PPWD1 H4C5 LZTS2 RACGAP1 CKS1B NDUFS3 ZEB2 FOXS1 BROX ATAD3B NR3C1 OTUB1 DTX3 ATP5PB RFX7 SRSF4 SLC24A1 PROSER3 CDCA3 CUL4A PRDM5 KIF14 ZNF639 SLC9B2 TRNT1 MLKL AKT1S1 PHF2 KAT7 MORN4 FOSL1 TDRD3 ABCF2 TSSC4 ZMYND11 H2BC11 CFAP410 H4C1 TFB2M FZD2 PPIL2 IFT54 ZNF22 PUF60 DUS3L DPCD CDK2AP1 NUP205 SRRM2 PCNT PSMC6 TNS3 PDCD1LG2 RBM27 NUDT21 DYRK1A SIAH1 EIF5 RABL3 STAG2 VPS52 ARHGAP19 YAP1 NOL12 PMF1 RANGRF NRDE2 RHNO1 COPS2 TMEM79 ZNF830 MLLT11 MTERF4 POLR3F H2AC16 ZNF629 HNRNPL OIP5 LRRC41 WDR43 MIS18A CDC25A DDX51 CARD8 XPOT PGGT1B CDKN2C CLN6 SMARCAD1 DHX30 SENP1 INO80D TIMM50 WDR33 ZFP91 ZNF614 NUP214 KAT5 RPL22 UNC50 CNBP SORBS3 NSD1 TPX2 NFKB1 DPH1 MEIS2 PTPN9 DGCR8 TMEM68 MLLT6 H4C4 ALKBH4 PIGU TRIM8 WDR90 ZGRF1 B9D2 UBXN8 SOCS5 NDUFA1 GPX7 DYNC2H1 DCP1A KMT5B PRMT5 ARMC5 PDIK1L TXNDC15 FBXL19 ZCCHC10 JRK BRPF3 DAZAP1 DDX39A MTA2 LIME1 SETMAR RPL7L1 FASTKD2 RPL39 FAM219B PAK1IP1 E2F4 DPP9 ARID1A IKZF4 TAGLN ZNF689 UNG VCAM1 KDM3B IPO11 TIMM10 TMEM87A GPX8 ZNF721 TADA2B AURKB VPS35L PEMT DCTN3 TIAL1 DNAJC2 KCTD15 TEAD2 PARP2 ARHGAP31 EIF3F POLR3E NELFCD SLC25A26 ZC3HC1 F2R LIF TWNK MED24 TMEM101 SPC24 APH1A COL27A1 TMEM138 NAIF1 FHIP2A HEATR1 ZNF714 NUP155 GABPB2 ZNF75D ZMYND8 H1-2 WNT5A STAG1 ANAPC1 MATR3 PRPF8 MTFR2 PARVA FBXO4 USP13 DNAJC7 PCDHGC3 TMEM94 AFG1L RAN ARFGEF1 ANP32E ZWINT TLCD3A BUB1 MED13 INTS14 CRBN NEMF MYNN FRMD4A MRPS16 PRR11 AIP H3C3 FBXW4 ALYREF MTPAP TCTN2 CDK10 TCHP FBXO43 EIF2D UFC1 GEMIN5 PSMB6 CFAP69 CWC15 TRMT10A TOMM22 ATAD2B DPH5 HOXA10 ARHGAP11A LIMD2 SPATS2L DNAJB14 CLIC1 FIZ1 H2BC5 SEMA3D GNL3L REXO1 SMYD5 NAGPA GTF3C6 DDX49 DNAJC11 HROB SLC6A9 TMPPE ANKRD30B COX10 HOXC8 USP5 PAIP1 PCGF6 CASD1 MAGOHB ZNF33A ANKRD49 SPHK2 BORA MTHFD1L NDUFC2 TMEM80 SHMT2 WARS1 EXOSC5 SYDE1 MARVELD1 DCAF15 TRAPPC13 SAMD15 GTF3C3 ADI1 HNRNPH1 EBPL GPATCH3 H2BC12 TIMM17B CLPX ZHX1 MID2 ABCE1 HMGB1 BCLAF1 KMT2D RUNX2 DIS3L ZNF446 UBA7 MLST8 PTPMT1 PRX WASHC2C CPS1 ZC3H7B OPA3 PDAP1 MRPS15 SRSF7 CIAO2A ARMC6 ZBTB26 SMG8 TRMU H2AC8 CYP20A1 HDAC7 H2BC17 APOL6 CAPN15 ACTR3 GPN1 RAB11B ZNF16 PPP1R14B UBIAD1 VPS28 QRICH1 MPDU1 BEND3 NOP16 SFPQ QTRT2 AJUBA SLC35D1 NSD2 EVA1A LYRM4 OSBPL7 SMG9 NDC80 EOGT TOGARAM1 WDR74 FAIM PSMC4 EMP3 CNTF AKT2 ATP5MG LY6K TMEM11 ZNF587 TAF6L MSL1 MTCL2 VPS4A NRG1 TOMM40L ZNF442 UBAP2L BRIX1 DHX35 RBM25 GCAT SHCBP1 DOCK10 NSUN4 CEP20 MED12 URM1 PLOD3 SPRYD4 BRD1 TRAPPC2L JADE2 H1-5 UBA2 CCDC190 MOK MEST TELO2 PRR22 PRR12 RRM1 NBN SON COA7 CENPF H2AC21 USP16

Column: jciinsight-8-170513-s244.xlsx-Table_S9-Unnamed_1
Caption: Supplemental tables 5-12
Genes (845): KRT17 DFFA VIM SNX18 SVIL SYN1 BLVRA TUFT1 PARP1 DNAJC3 ITGA6 GBP1 GHDC CSPG4 YIPF5 ENDOD1 HMOX1 ITGA2 RSU1 AHCY P4HA1 DAP TOP2A ANXA4 CSRP2 PCK2 GPAT4 RCN3 PAIP2B OXSR1 SH3KBP1 EPPK1 FHL1 LMNA B2M WDR1 CD320 CIRBP ANXA3 STX7 MTAP ARHGEF2 UGP2 SLC2A3 PTTG1IP PLXND1 NPC1 NUB1 CTNNA1 AK3 AHCYL1 CBX5 CSTF2T EPS8 BCL10 PDIA4 PARD6B MATN2 LIMCH1 DHCR24 EPHX1 CLEC16A PPP1R14C STK38L ADAM10 PLIN3 DDAH1 PAG1 HEG1 ITGA5 CRTAP SLC4A7 PRKAR2B ATL3 FGFR1 TMED4 MDH2 CDC42EP3 WDR44 PAPSS1 FLNB GIPC1 TUBB4A ANXA6 PDLIM1 IKBIP ENAH NAXE PDZD8 ACTN4 DSP HSP90B1 ITGA1 CD109 APMAP SERPINB9 SCLY EEF2 MCAM NUCKS1 UGGT1 RIGI IRS2 TMOD3 PGRMC2 MGST3 PRKCI NRDC GGH STXBP1 PYCR2 FERMT2 AFAP1 KTN1 RDX SRFBP1 KYAT3 COPB1 ITIH2 TSPAN9 FNBP1L CEP55 NCKIPSD CD9 NUCB2 RTN4 TXLNG EPHB2 GMDS INF2 ACTB RP2 DNAJB2 CRABP2 DNAJC10 TXNDC17 ASAP2 PEDS1 TOR1AIP2 DLST CD276 PGM3 LGALS1 CRISPLD2 ATP2A2 HK1 ZNF217 KRT14 OSBPL8 STK39 MLPH CYCS COPG2 RABGAP1 ABCD3 TMTC3 CAPZA2 HDAC3 SRXN1 PLAUR DDHD1 NOSIP CYP1B1 ERC1 MFGE8 PSAP MORC2 LMBRD1 L1CAM CRYZL1 SCAI HSPA2 LACTB2 CCDC47 CAPG MVD TSPYL2 ACOT13 DCLK1 SNX9 SLC39A14 TDRKH PHIP VAT1L PDLIM4 PPIF VASN TRIM5 UBAP2 RPA1 LRPPRC SGPP1 TBC1D4 SYNJ2BP MANF NHERF1 BUB1B HSDL2 SYNM CTTNBP2NL FABP5 ZBTB10 ACOT7 TJP1 CRIM1 CD44 RAB6B CYRIB BLVRB POLR1F METTL14 TRIM25 ACO1 RASSF8 CPM CYTH3 NSMCE3 MYO1B SERPINE1 FSCN1 CBLB MYH9 PLAU TPD52 PLGRKT SSRP1 KIF20A CD47 ARHGEF16 FDFT1 CYB5A FAM114A1 CEBPB NAMPT DLD CNN1 UGCG MGARP OSBPL3 SPAG9 AP2A2 AP3S2 PACC1 SCYL2 SNX2 BAIAP2L1 RALA CAP1 ANXA5 GRIPAP1 DYSF MVP SLC16A3 RNGTT PDIA6 MORF4L2 SDCBP GPD1L CARHSP1 ALDH1B1 MYO1E NCOA7 TXLNA VDAC3 MAP2K3 CKAP2 OSTF1 RAB3D STAT1 ALDH3A2 FKBP10 TMEM65 PRDX5 CPT2 TUBE1 MICAL3 GLDC GFPT2 H2AX CEMIP2 STOM MICA SNX16 GDAP1 CTIF RFK ICAM1 NDRG1 ADK RB1CC1 IL6ST BCAR3 GOLM1 NEK9 PLD3 PLSCR1 APBA2 SYNE2 H2BC12 CLIP2 LDLR CALD1 GNAO1 EEA1 PLCB4 TRAP1 PGM2 NUSAP1 CC2D1A NEDD4 FKBP7 GLO1 GATM ENO2 PPP1R12A MVK ATP1B3 GTF2B KRT80 MKI67 SLC30A1 SDC4 ACBD7 ALDH4A1 ACAA2 BMP2K MOSPD2 TPBG SOAT1 FLNA KRT8 PDIA3 SGPL1 HSPA12A GOSR2 ARHGEF18 STAT3 RAP1B PITRM1 SEC22B ANXA1 PICALM UBE2H IFNGR1 COTL1 RHOT1 DDI2 LGALS3 PNP MYO1D CDKN1A GPRC5A IDI1 KPNA2 LAMB1 HIBADH PDLIM3 RCOR1 H2AZ1 SIRAL2 CSRP1 KIF11 UBE2S HM13 ASAP1 CD2AP LTA4H PALM2AKAP2 FAM107B HEBP1 AKR1A1 LIN7C MAPRE2 PAIP2 CDKN2A USO1 STX3 HINT2 DDX24 GLIPR2 MYO6 MCFD2 TMEM230 NXN SLC3A2 NUP210 SDC2 STK33 L3MBTL3 H2BC26 TSC22D1 PMS1 HSPA5 TTC1 AAMDC AHSG EHD1 PLS3 PYGL AFAP1L2 SH3PXD2B AKAP13 FOSL2 VARS2 LUZP1 ANKRD1 IQGAP1 PYGB CCDC88A SERPINB1 B4GALT5 RBM38 FBXL18 HSPA13 DAPK3 SRPK2 PHGDH PNMA2 AHR FADS2 F11R SLC12A2 SEC31A MAP4 EHD2 SND1 PM20D2 GPAT3 ARFIP1 HMGA1 NLN ASF1B PODXL BSG MGAT1 DYNC1H1 MTHFD2 TRIOBP TERF2IP FDX1 KANK2 NEDD4L SPTLC2 SLC38A1 ITGB3 NUFIP2 CGGBP1 RPAP3 SYNGR1 SLC25A4 HPSE CDC42EP4 FKBP14 KDM1A MPST CLU SLC7A11 HLA-B EIF4A2 EZR JUN STIM2 CHURC1 HYOU1 CASP7 G6PD FSD1 GALNT2 LACTB MAP1LC3B2 MYLK PLIN4 DCPH1 TUSC3 MAP1A TXNRD1 APOB CASP1 SH3GLB2 VTA1 NOMO2 KCTD12 GBF1 ACSL1 GSTK1 CD55 ACTBL2 SCARB2 ASS1 CASP4 MTFMT AIF1L RASSF2 FECH MACROD1 ME1 SCD ARHGAP18 SPTBN1 SLC1A5 RND3 LASP1 HMGCS1 CBX1 NUMB CAST PDIA5 CPA4 TSC22D2 NCAM1 OSBPL10 BASP1 BCAM DAG1 DLGAP5 SLC44A1 MME PPFIA3 EPHA2 ASMTL SHMT1 CORO1A RRBP1 ANPEP PMVK PTP4A1 APLP2 RAP2B PROCR SETX TCAF1 MRI1 EXOC6 CYB5R1 EPS15 RAI14 BZW2 ANXA2 GNPDA1 SLC33A1 SFXN1 TLE4 FLOT2 IDH2 KIF13B F5 SLFN11 TJP2 PTPN1 CPT1A USP9X WWTR1 ARHGAP26 PTGR1 PFKP PPP1R12C CDCP1 RRAS2 ARF4 FNBP1 PDXK RHEB ATP6V1B2 PPP2R2A TNFAIP8 JUP EDIL3 NCEH1 KIF5C PRKCA RPS6KA5 EHD4 BRD2 SERPINB8 VCL FKBP5 CAVIN1 ABHD10 VKORC1 DMD RAD50 EEF1A2 OSBPL6 ECH1 SQLE PKN1 ACTN1 PGM2L1 ACSL3 TKFC LGALS3BP SNX6 CNNM4 PDLIM7 H1-0 SWAP70 SLC23A2 RYBP NCOA3 ERP44 CAT CNN3 SPA17 EXOC4 UBLCP1 ETFB ZNHIT6 CADM1 ARHGAP17 LRRFIP1 SUN1 AKR1B1 CAMK4 LSS RIPK1 MARCKSL1 LRBA LYN MAPK14 STRBP EHD3 TSPYL1 ALCAM CLIC4 ASL RNF113A MAP4K2 KLC3 CCS ZNFX1 RBM12B NAP1L1 ASPH TMEM165 AARS1 ASNS RPN2 SLC25A5 TES CD46 NANS INA LSR TBC1D24 SYNGR2 PPP3CA TOP1 RBX1 HMGA2 NGFR NT5E SH3BP4 RAP1GAP MAP1B GSN ERGIC1 CCDC186 THBS1 EFHD1 ECE1 PLS1 MICB PALLD ZC2HC1A RTN3 TFRC LIMA1 THY1 GATA6 ITGA3 SERPINB2 SMTN ESYT2 RAB8B HMOX2 GNAI1 HEXB MPRIP ADGRE5 ATP1A1 MYL12B CTSD ANLN PLOD2 HPCAL1 LRRC1 ENPP1 RHOB TMED7 MACROH2A1 DLG3 P4HA2 CHMP2A SDF2 DHCR7 FAM162A BICD2 EEFSEC NSF ATP6V1G1 ATP6V1A PLCD1 PPFIBP1 SOD2 CYP51A1 CCN2 ETHE1 HEATR5A TTC19 TSLIG3A DYNLL2 ADAM17 TFPI2 SPECC1L AKAP12 EPB41L1 HLA-A TPM1 H1-10 ZFAND6 APOL2 ADA FLOT1 GLCE PSAT1 GSK3B SH3BP5 TTI1 ATP1B1 CDR2 GFPT1 MYO1C PTRH2 MANBA SEPTIN10 AACS GOLGA7 INHBA APEH PDLIM5 CHCHD6 POMP ME2 CDKN2AIP P3H2 LMCD1 KRT18 HIP1R SSR1 TGFBI CBR1 SAMD1 DST ITGB1 OGDH RARS1 TNC SRPRA OCIAD2 ITM2C EEF2K AP1S2 HADHB PPP1R2 TST JAK1 PAPSS2 PC RBMS2 APOC3 SPTAN1 MAP1S NT5DC1 LPCAT1 DNAJB11 DPYSL2 RAB3B ARL2BP NIT2 LCP1 SEPTIN9 EXOC1 ASAH1 STK4 EPB41L2 PGM1 PHLDB2 IDH1 ITGAV RPS6KA3 AFDN ATP2B1 GALNT1 NUDT4 KRT81 CYFIP1 SRGAP2 PREPL OAT RHBDD2 SIGMAR1 DLGAP4 SAMHD1 LAMP2 PDP1 SPECC1 PI4KA ZCCHC24 CDCA2 ARGLU1 CALM1 FAR1 UAP1 ARRB1 ALDH9A1 CTNNAL1 CCN1 TUBB2B RAB6A FAH UCHL1 CHP1 LPP TUBB2A TACC1 PACSIN2 ETFA METAP1 SUPT16H PLPBP RNF114 COX20 CKB HLTF PVR ACSL4 CHMP2B NRGN HSPA4L APOA4 CAMK2G GLS EML4 SRR NOVA2

Column: jciinsight-8-170513-s244.xlsx-Table_S10-Unnamed_1
Caption: Supplemental tables 5-12
Genes (1029): CTSA JADE2 NIPSNAP3A CTPS1 RBM39 NOP16 RER1 PSMD7 LRRC47 NSRP1 RUVBL1 TAF2 GABPA EXOSC2 SMC4 APEX1 WNK1 H1-2 PHF5A TUFM RPL14 SMARCD2 TOR4A CIAO3 DRG1 MOB4 AATF HSPA9 PHF8 PUM2 EXOSC6 OTUB1 RPRD1B INPPL1 DYNC1LI1 RNF181 DCTPP1 DDX10 ESF1 CARM1 BRD3 MRPL48 PUF60 CUL4B HSPBP1 SMYD5 DNMT1 ALYREF PAPOLG SMG8 DCTN1 NUDT21 TIA1 GNAI3 YJU2 NCS1 ADAR DPP3 NOP14 CCT3 EXOSC3 DNAJB12 EIF3K YAP1 PRPF31 ANP32B USP10 PAIP1 NUP35 CCDC12 PRMT5 PLAA GTF3C5 RBM19 RCC2 EIF5 CWF19L1 DDX18 DDX5 ELP1 ST13 YWHAB POLR3B RPS14 NDC80 SON ENG SENP1 ZMYM3 NUP133 PUM3 ECPAS RANBP1 LMNB1 SYMPK GTF3C4 ARPC3 UPF1 GBA1 TIMM21 NUP50 RAD21 CDK12 UTP11 PPP2R5C TSFM RAB5B HSPA4 RNF20 RNF40 RPL15 NUMA1 RPL22 UTP18 BCL2L13 SPC25 PHAX C1D RPL18A ATAD3A NUP205 PABPC4 GPI SNRPC MAP7D1 ABRAXAS2 GPC1 NEXN RTF2 TNS3 ADISSP RPSA PRDX1 PASK RAD23B BECN1 SPAG7 VCP DARS1 YLPM1 TRABD ITPR3 TSN DDX47 COPS4 NACA GCSH LENG8 PPP2R1A CAPNS1 GNB4 BCCIP UTP14A PSMD14 GNB1 RPL27A ZNF207 MICALL1 PPIL3 TOPBP1 EIF4G1 MRPL11 STIP1 GINS3 SRRM2 GLRX3 USP13 COPS5 INTS13 TBCB RPL32 TAF1 MAGED2 FKBP4 ACACA ZNF830 HNRNPH2 HSPH1 AKT1S1 HNRNPR RPS10 DCPS SNRPA PPIL4 UBFD1 SHC1 POLDIP3 DNAJB14 MLF2 MOB1B SEC24C PLOD3 PSMB5 UHRF1 PSMD2 EWSR1 ERICH1 MFN2 CTBP2 PSMD13 NUP58 CTBP1 SP1 ERH SCAF8 TTLL12 HDGF ISY1 BRIP1 LSM12 SDHC SDF4 MAGED1 IGHMBP2 SMU1 XAB2 NEMP1 STX4 WIZ BAG6 WDR43 SPOUT1 ARFGEF2 GNAI2 QRICH1 NUP98 CHM CNOT2 SNX3 DPF2 THOC1 MIX23 NHP2 GPATCH4 UBE2M SMARCD1 NR2F1 DHX15 NAT10 C12orf57 SIRPA U2AF1 ZMYND8 RPS17 PUM1 PSMD1 EXOSC4 PFDN4 NRP1 CEP43 GSK3A DDX27 SUPV3L1 RPL17 NMT1 HMGB1 GPN3 EIF3F THOC7 CCDC137 ANKLE2 HNRNPU ZC3H11A RPL13A NFATC2IP NDUFA9 RRM2 MRPS28 PFKL PCYT2 CDC16 TPI1 ANP32A RPS19 IMPDH1 RANBP3 RTF1 SAP18 DNAAF5 TSR1 PRP4K AURKA RBBP4 TAF9 EMC8 PSMD9 OGFR CTCF DDX39A PSMA1 IGF2R MPDU1 ZC3H4 ACTR3 POLD1 RAB1B XRCC3 SUMO2 PSMC1 CELF1 NAA50 CLUH TIMM13 ELAC2 NUP155 EXOSC10 LSM5 LARS2 SPAG5 TIMM8B BIN1 NUP188 PRPF6 ARHGEF1 ITPRID2 GATAD2B AASDHPPT CTNNBL1 SETD2 DHX30 EIF2B4 HACL1 PTPN23 FUBP1 UBE2A CDC37 CNP SRSF1 UNG TTC4 TCF4 NUP153 PDCD11 CPSF7 PCNA POLR1C DNAJA1 TSPO BAG4 GRWD1 NCAPH2 HNRNPD ORC6 CCDC86 PDS5B SMG5 NPEPPS ATP5PD KLC2 PHF2 KTI12 RNASEH2A VPS11 MCM4 RPP30 TMED1 NOL8 AKAP8L SLX9 MRTO4 TMPO DHX9 CORO1B LMNB2 GPX8 WDHD1 NUDC ABT1 GLG1 P3H3 UTP20 SRSF9 VBP1 UFD1 DDB1 PSMD11 NSD2 PSMC2 PRKAR1B PWP2 DPP9 NOP53 PA2G4 MCM3 CHD8 LAP3 MCM3AP PPP1R8 MYCBP CCNB1 ABCF2 CCT5 BAZ1A POLR2C NOB1 CAD PSMD4 CLPX MPHOSPH10 DDX3X UBL4A HSP90AB1 CKS1B FCF1 TGOLN2 PPP1R14B PPP4C GTF2I RPL7L1 RACK1 NLE1 MRPL13 HNRNPUL2 TM9SF4 POLE3 MCM6 SF3B2 EXOSC7 AGPS AARS2 CTDSPL2 DDX17 ELAVL1 GEMIN5 AQR KIF22 MEPCE ACIN1 SMNDC1 VPS53 LRRC59 TRIP13 PAICS ABL1 XRCC6 PCNT SF3A2 PFN1 SPC24 TTF1 H1-5 ARL6IP4 DIDO1 MRPL3 DCTN2 FLNC PRPF8 HNRNPA2B1 TIMM50 BUB3 RPS3 EIF3I WDR46 CUL1 CREBBP DCTN3 GET3 NOL6 CUL4A NCAPD2 EDC3 SRP72 MN1 DDX56 CTPS2 GHITM CENPH TUBGCP3 PPAN ARFGEF1 SF1 PSMD6 RBM28 MCM5 CDCA3 FANCD2 DHX16 RPS6KA4 VEZF1 CLTA ATP13A1 PPIL2 MTREX PDPK1 EIF3B DNAJC11 PGP RAB34 MATR3 MRPL53 XRN2 CNOT8 CDK1 ITPA MTOR NSFL1C TSR3 NCAPG2 PCBP2 HSF1 CLCN7 RPS4X HEATR3 SUDS3 MBD3 MPP1 SART1 WDR62 CHD4 TBL3 TYMS PSMA7 SMARCA5 PPP4R2 EIF5A RPL21 PDGFRB EIF4E2 H1-3 NUP88 NDC1 LUC7L2 MYD88 UBE2L3 PPWD1 PAK2 CCDC50 SMC1A COIL CEBPZ NACC1 NDUFB9 TRIM28 NOL11 FTSJ3 PSMC4 HTT POLD3 TUBB SF3A3 SLC4A2 KPNB1 DDX46 UBAP2L QSOX2 CDK2 HSPA14 BROX RNH1 EDC4 DDX6 MRPL22 PFAS ALDOA UGDH UBTF PSMC3 NVL SERPINH1 HSD17B10 BYSL PTPA PRKCD DBR1 PSMA2 SURF6 UBA2 C9orf78 HNRNPM MYG1 UBE2K POLE IK RRP1 CACTIN DPYSL3 PSMC6 THOP1 ZKSCAN8 ACTR1A DCP1A RSL1D1 HCFC1 DCAF1 NCOR1 IPO5 SIRT1 RCL1 RPL10A NEMF PES1 RBM10 SRC STXBP3 DNAJC9 UBQLN4 MCM7 POLR2I MYBBP1A PCNP MCM2 BRAP SART3 DNAJC7 SZRD1 RBM25 DDX52 ATAD5 SMARCA4 AHCTF1 DDX20 GPKOW EMSY USP11 COL18A1 UTP15 TNPO3 DCTD RPS8 PSME3 YTHDF2 TNPO2 ZC3HC1 PEX14 TELO2 GAPDH ARID1A ZNF598 ANAPC7 HDLBP RFTN1 ZNF460 PDCL3 PPP2R5D PSMD8 SIN3A RAD9A MTPAP PCLAF NCAPH PSMD12 RCC1L ATG4B H1-4 MRM3 CRNKL1 DDX49 EIF4A1 MMP14 RAB35 VPS35 COL5A2 ADNP BCLAF1 RRP7A DRG2 SF3B3 DCTN4 KIFBP EIF3A CACYBP KARS1 SRM PSMB4 CS TOR1A MED25 TKT TARS2 PTK7 DHX37 UBE2D3 TAGLN2 PBDC1 RRP9 UFL1 HSPD1 TMA16 PEX19 CSE1L MCMBP VTI1B PRKRIP1 ANP32E MED1 SMARCB1 RPS6 SBDS RPL7A SCRN1 TAX1BP3 PDCD6IP POLR2E EIF4G2 PPIH TP53 MED4 AP1S1 GATAD2A PBRM1 REXO4 DDX42 GTPBP6 HELLS GTF3C3 IPO11 IQGAP3 HARS1 RPL7 KIAA1143 PQBP1 PKN2 DAXX GYPC LSM7 TBC1D13 MAZ AP1G1 SEC24B CAND1 EP400 DDX1 CCDC43 ATAD2 THUMPD3 CDK4 NFIX XPO5 CNOT10 PIP4K2B MIS18A GPX1 SARS2 MRPS27 URB1 HECTD1 DNAJA2 WDR4 RUVBL2 EFTUD2 AAR2 MSL1 POLR3F CPNE3 PBK DHX38 COL6A3 XPO1 DNTTIP1 TPD52L2 RTCB RPL3 USP19 SNRPB2 SMG6 SMARCE1 WASHC5 DPH2 OBSL1 INTS14 SMC2 KIF4A ZNF326 CUL5 NDUFS3 CBFB SRRT HMGXB4 TGFB1 NAA25 TARDBP NUP214 FASTKD5 CTTN MAGOHB MTA2 RRM1 FANCI MRPL40 GMPS IPO4 FAM120A PANK4 SMARCA1 RPL5 TCEA1 CHERP SKIC8 CRBN CLTC UROD COLGALT1 KPNA6 VCAM1 USP7 KHSRP RUFY1 PEBP1 CLIC1 GPS1 RAB5C DNAJC8 NOL9 NSUN2 WDR48 CNOT1 TRIP12 AIP RPL36 PSMB7 KIF18B EIF3E RPL36A PMPCA SRP14 AHSA1 PCM1 INTS3 HSPB1 CSK PSMB3 NFIC COL6A2 NASP MEAF6 KIF15 RBM4 WBP11 FASTKD2 LIG1 RIF1 RPS2 THRAP3 GTF3C1 POLD2 BICRA LDHA RPL11 MRPL58 TGFB1I1 SMARCC2 DHX8 RPS23 XRCC1 USF1 DHX29 DHFR DDX21 UBE3A EIF2S2 SFSWAP SAP30BP SUN2 POLDIP2 AKAP8 LIG3 NIF3L1 ATXN2L SELENOH PTRHD1 WDR12 FUS RBM5 COPS6 HP1BP3 SUGP2 BOD1L1 PRPS1 RRP1B PEF1 PSMD3 COL6A1 AUP1 DEK EIF3J DDA1 MRPL47 SCP2 KDM5C CHMP1A CWC27 NCAPG SF3A1 ELOA BAZ1B RPL4 ARHGAP1 TRRAP QKI TMEM87A PRKAR1A EBNA1BP2 MTHFD1 PDHB SF3B1 TIMM44 ADRM1 ACO2 DDX23 CNOT9 DNTTIP2 UBQLN2 AXL ANKFY1 LZTFL1 UBE2C TMA7 RNPS1 STAG2 GYS1 U2AF2 RPS11 TRIR CIP2A TCERG1 GATC STEEP1 SNRNP200 BABAM1 WASHC2A AURKB SNRNP70 RBM23 HMGB2 EIF1AX CPSF1 PRDX6 ZWINT OGA RPLP1 C8orf33 RPL10 SPATS2L GFM1 HNRNPH1 VAV2 GFER PCBP1 USP5 COL1A1 TFDP1 EHMT1 ZC3H18 PSMA4 DNAJA3 IGF2BP1 MCRIP1 TRAPPC3 AAMP TRAPPC2L SRP9 PRCC RBM15 CCAR2 DDX51 RAVER1 PDS5A FEN1 PABPN1 ARFGAP2 CERS2 ADI1 SNRPA1 PLCG1 ANKRD40 PNN PYM1 U2SURP PRPF40A NUF2 ESYT1 EMG1 TP53BP1 RBM42 SYNCRIP TXNL1 GLOD4 DNAJC2 POLR2M CCDC59 KIF5B TIAL1 CCT8 WDR82 HOOK3 ZC3H3 SLBP CHCHD2 YBX1 HGS SMPD4 ABCE1 VPS4A DDX39B VPS4B CSDE1 ZPR1 NFKB1 DDX54 SAE1 PSMC5 HNRNPK CUL3 PTPRF KIF1C MORF4L1 PPP5C EIF2B1 MTHFD1L RRP12 TIMM23 ACAT2 PSME3IP1 TARS1 PRMT1 MGRN1 EIF3D NUP107 BRD4 HNRNPL SLC4A1AP DLAT COMMD9 BTF3 WASHC2C STAU1 MTIF2 TRAF5 EIF4B

Column: jciinsight-8-170513-s243.xlsx-S17-Unnamed_2
Caption: Supplemental table 17
Genes (17): COL2A1 ADAMTS5 IL6 MMP13 PRG4 RUNX2 COL11A2 COL1A1 MMP3 PTGS2 KLF2 FOXO1 PPARGC1A COL10A1 KLF4 ACAN SOX9
